Paper: PMC7154562
Gene lists read by software from the paper's tables and supplementary files (Rummagene). Names were converted to human gene symbols, whatever the organism studied; row order is not kept.

Column: medscimonit-26-e919360.nxml--Target
Caption: network diagrams (Figure 5). Targets and compounds with high node degrees are shown in **Table 3**  Important targets and ingredients with a high node degree for Christina LoosestrifeJAK2MMP9APRTHPRT1LCN2
Genes (5): HPRT1 JAK2 MMP9 APRT LCN2
